Paper: PMC8059031
Gene lists read by software from the paper's tables and supplementary files (Rummagene). Names were converted to human gene symbols, whatever the organism studied; row order is not kept.

Column: 12872_2021_2011_MOESM4_ESM.xlsx-ALL-Unnamed_1; 12872_2021_2011_MOESM4_ESM.xlsx-Count-行标签; 12872_2021_2011_MOESM4_ESM.xlsx-node-pivot; 12872_2021_2011_MOESM4_ESM.xlsx-edge-node
Caption: affected the progression of AMI. Both TUG1 and miR-93-5p had meaningful regulatory relationships with **4**  Additional file 4: Table S4. TF pivot that regulates module genes
Genes (24): AR, ATF2, ATF3, CEBPA, CREM, EGR1, FLI1, IRF1, JUN, KDM4B, MECP2, NFKB1, NR1H4, NR5A2, RELA, RUNX3, SIRT1, SPI1, STAT3, STAT4, TCF7L2, TEAD1, TFAP2A, ZNF224
